Source: Rummagene, which extracts columns of genes from supplementary tables. Genes are given as human symbols even where the study used another organism, and not in the table's order.

Genes (49): CBX3, CBX7, CDK9, CTCF, E2F1, ESRRB, EZH2, H2AZ1, HCFC1, HDAC1, HDAC2, HDAC3, KDM1A, KDM2A, KDM2B, KLF4, MAFK, MAX, MBD4, MECP2, MED1, MED12, MYCN, NANOG, NIPBL, OGT, PHF19, POU5F1, RAD21, RCOR1, REST, RNF2, RYBP, SETDB1, SIN3A, SMAD1, SMARCA4, SMC1A, SMC3, SOX2, STAT3, SUZ12, TAF1, TAF3, TBP, TCF3, YY1, ZC3H11A, ZNF384
Column: supp_gr.245027.118_Supplemental_Table_S7.xlsx-chip_seq_data_filtering-Unnamed_1
Caption: Supplemental Material

Paper: PMC6633258
